Paper: PMC11627502
Source: Rummagene, which extracts columns of genes from supplementary tables. Genes are given as human symbols even where the study used another organism, and not in the table's order.

Column: 41392_2024_Article_2039.nxml-Table_1-Epigenetic_modification
Genes (41): ALKBH3 ALKBH5 BRD4 BRD7 BRD9 DNMT3A DNMT3B DNMT3L DOT1L HDAC2 HDAC3 HDAC4 HDAC9 KDM6A KDM6B MBD1 MBD2 MBD3 MBD4 METTL14 MLLT1 MLLT3 PDC PRMT1 PRMT5 SETDB1 SIRT1 SIRT2 SIRT6 SIRT7 SLC17A5 SMARCA4 SMYD2 TET2 TET3 TRDMT1 UHRF1 UHRF2 YEATS2 YEATS4 YTHDF2

Column: 41392_2024_Article_2039.nxml-Table_5-Drug
Genes (7): DOT1L EZH2 KDM1A NSD2 PRMT1 PRMT5 SETD2
